Gene lists read by software from the paper's tables and supplementary files (Rummagene). Names were converted to human gene symbols, whatever the organism studied; row order is not kept.

Genes (7): DUSP2, DUSP22, PTPA, PTPN11, PTPN2, PTPN22, PTPRC
Column: in9-7-e00056.nxml-Table_1-Phosphatase_name

Genes (7): DUSP2, DUSP22, PTPN11, PTPN2, PTPN22, PTPN6, PTPRC
Column: in9-7-e00056.nxml-Table_1-Gene

Paper: PMC11812671
